Source: Rummagene, which extracts columns of genes from supplementary tables. Genes are given as human symbols even where the study used another organism, and not in the table's order.

Genes (53): BHLHE22 CBX5 CDX1 CDX2 DLX5 DMRT1 EMX2 EOMES FOXA2 FOXC1 FOXD3 FOXO1 GATA4 GATA6 GBX2 GSC HAND1 HESX1 HEY2 HLTF HOXB5 IRX2 KLF4 LEF1 LHX1 LHX2 LHX5 LIN28A MEIS1 MEIS2 MYC NANOG NKX2-5 NR2F2 NR5A1 ONECUT1 OSR1 OTX1 PAX6 PBX1 POU4F1 POU5F1 PRDM14 REST SIX3 SOX17 SOX2 STAT3 TFAP2C TGIF2 WT1 ZIC2 ZIC3
Column: pone.0220742.s002.txt--TF
Caption: and their uncertainties (the standard deviations computed from the 100 minimizations) are given in **S2 File**  Link strengths and classification.(TXT)  Click here for additional data file

Genes (275): ABTB2 AK3 ANKHD1 ANKRD1 ANXA1 APOBEC3G ARSD ASXL1 ATP6V1D ATP6V1G1 B2M BAMBI BHLHE22 BLCAP BMI1 BMP2 BUB1B C1R CA14 CA2 CA4 CABLES1 CAVIN1 CAVIN3 CBX5 CCL2 CCN1 CCN2 CCND1 CDC50A CDC7 CDH1 CDH2 CDK14 CDX1 CDX2 CDX4 CEBPZ CHRNA1 CHST4 CITED2 CNN3 COL4A5 COL4A6 COMMD3 CPT1A CRIPTO CXCL5 DHRS3 DKK1 DLX5 DMRT1 DNAJC9 DPPA2 DPPA4 DPYSL2 DPYSL3 DUSP12 DUSP6 EFL1 ELL2 EMX2 EOMES EPHA1 EPHA4 ERBB2 EXOSC9 FEZ1 FGF2 FOXA2 FOXC1 FOXD3 FOXN3 FOXO1 FRAT2 FUS FXYD5 FZD2 FZD7 GABRA5 GAD1 GADD45G GAP43 GAS1 GATA4 GATA6 GBX2 GCNT2 GFRA1 GJA1 GLDC GLI3 GNA14 GNG10 GRAMD2B GRHL2 GRID2 GRM4 GSC GSTT2 H2AJ H2AX H4C12 H4C5 HAND1 HAS2 HESX1 HEY2 HHEX HLTF HOXB5 ID1 ID2 IER5L IFI16 IFIH1 IGDCC4 IGFBP3 IL1RAPL1 INF2 INHA IQCN IRX2 ISL1 JADE1 JARID2 JUND JUP KANK1 KAT6A KCNN2 KDR KLF4 LARGE1 LEF1 LEFTY2 LGI1 LHPP LHX1 LHX2 LHX5 LIN28A LINGO1 LRAT MAGED2 MED12 MEIS1 MEIS2 MKRN1 MMP16 MMP2 MRAP2 MRPS16 MSC MYC NAALAD2 NANOG NDUFAF7 NEBL NEFM NFE2L3 NKX2-5 NMU NR2F2 NR5A1 OLFML2A OLFML3 ONECUT1 ORC1 OSR1 OTX1 PAK1 PARD3 PAX6 PBX1 PDPN PEX13 PHGDH PIM2 PIP5K1C PIPOX PLIN2 PLPP1 POLR3G POU4F1 POU5F1 PPP1R16B PRDM14 PRNP PRPS1 PTHLH RAB17 RAB5A RAD54B RAI1 RASL11B RDH10 REST RGL1 RGS10 RHBDL3 RIC8B RNF144A RNF24 RPRD1A RPRM RRAGD SALL1 SC5D SCG5 SCGB3A2 SEMA3A SERPINH1 SESN3 SET SFRP1 SFRP2 SFXN1 SGK1 SIX3 SLC24A3 SLC30A1 SLC44A1 SLC7A5 SMG5 SNRPN SNX5 SORBS1 SOX17 SOX2 SPRED1 SSBP2 ST8SIA4 STAT3 STC1 STEAP2 STMN2 SULF1 TALDO1 TBL1X TBX3 TERF1 TFAP2C TGIF2 THBS1 THBS2 TMEM123 TNC TOP2A TRIM22 TRIM24 TRIM6 TRIP4 TSC22D1 UBR5 URM1 USO1 USP3 USP44 VCAN VLDLR WDFY3 WDR36 WT1 ZFHX3 ZFP36L1 ZHX2 ZIC2 ZIC3 ZIC5 ZNF296 ZNF398 ZNF503 ZNF521 ZNF664
Column: pone.0220742.s002.txt--Target
Caption: and their uncertainties (the standard deviations computed from the 100 minimizations) are given in **S2 File**  Link strengths and classification.(TXT)  Click here for additional data file

Paper: PMC6677386
